Gene lists read by software from the paper's tables and supplementary files (Rummagene). Names were converted to human gene symbols, whatever the organism studied; row order is not kept.

Genes (7): CCL2, CRP, MMP12, MMP9, SAA1, SAA2, SAA4
Column: ZECR_9_2097377.nxml--Gene
Caption: studied. The list of primers used to amplify the genes of interest appears in **Table 1**  Primers used for reverse transcription quantitative PCR18sCRPSAA1SAA2SAA4MCP1NF-κB1MMP9MMP12IL-8

Paper: PMC9272929
